Paper: PMC12102316
Gene lists read by software from the paper's tables and supplementary files (Rummagene). Names were converted to human gene symbols, whatever the organism studied; row order is not kept.

Column: 41514_2025_233_MOESM1_ESM.pdf-5-CD38_1
Genes (6): CXCR5, EOMES, FAS, HNF1A, IL7R, TBX21
